Paper: PMC7142271
Gene lists read by software from the paper's tables and supplementary files (Rummagene). Names were converted to human gene symbols, whatever the organism studied; row order is not kept.

Column: fnins-14-00192.nxml--Unnamed_13
Caption: on which there are differences between the two groups in the five bands in **Table 3**  Statistical analysis of clustering coefficient using correlation (T = 0.15)RegionLPORPORCRT
Genes (5): POMT1, LTF, LPO, LTA, RGN
